Source: Rummagene, which extracts columns of genes from supplementary tables. Genes are given as human symbols even where the study used another organism, and not in the table's order.

Genes (208): ABLIM1, ALG13, AMD1, AREG, ARID5A, ARL4A, ARPC5, ARRDC2, ASXL1, ATP6V0E1, BCAS2, BEST1, BTG1, BTG2, C14orf119, CCDC59, CCNH, CCNL1, CD27, CD53, CD55, CD69, CD83, CHD1, CHMP1B, CIRBP, CLK1, CREM, CSRNP1, CXCR4, CYCS, DBF4, DDIT3, DDIT4, DDX3X, DENND2D, DNAJB1, DNAJB9, DUSP1, DUSP10, DUSP2, DUSP8, EIF1, EIF4A3, EIF5, ELF1, ELL2, EOLA1, ESYT2, ETV3, EXOSC6, FAM177A1, FAM53C, FBXO33, FOS, FOSB, FOSL2, FTH1, G3BP2, GABARAPL1, GADD45A, GIMAP1, GIMAP4, GIMAP5, GIMAP7, GPR183, GTF2B, H3-3B, H3C4, HERPUD1, HERPUD2, HNRNPA0, HOOK2, HSPA5, IDI1, IDS, IFRD1, IRF1, IRF2BP2, IRS2, ISCA1, ITPKB, ITPRIP, IVNS1ABP, JMY, JOSD1, JUNB, JUND, KDM2A, KDM6B, KLF16, KLF2, KLF3, KLF9, KPNA2, LAIR1, LDLRAP1, LEPROTL1, LOC102724428, LOC128125822, LYPD3, MAPK1IP1L, MGAT4A, MIDN, MTFP1, MXI1, MYADM, MYLIP, NAF1, NAMPT, NCK2, NFIL3, NFKBIA, NHERF1, NPIPB4, NR1D2, NR4A1, NR4A2, NR4A3, NSMCE3, NUP58, ODC1, OSER1, P2RY8, PDE4D, PELI1, PER1, PHLDB3, PLK3, PNRC1, PPP1R15A, PPP1R15B, PPP1R18, PRDX3, PRMT9, PSMA5, PTGER4, PYCR2, RASGEF1B, RBBP6, RBM38, REL, RELB, RGS1, RGS2, RNF125, RNF138, RNF139, RRP12, SARAF, SBDS, SC5D, SDCBP, SEC14L2, SELENOK, SETD1B, SF1, SFPQ, SGK1, SIAH2, SIT1, SKIL, SLC2A3, SMAD7, SNX9, SOCS1, SOCS3, SRGN, SRSF2, SRSF7, STAT3, STK17B, SUSD3, TAMALIN, TBC1D10C, TBCC, TENT5C, TIPARP, TIPE2, TMEM204, TNFAIP3, TOB1, TRAF3IP3, TSC22D3, TSPYL1, TSPYL2, TUBA1A, TUBB2A, TUBB4B, UBALD2, UBE2B, UBE2S, USP3, USP36, VPS37B, WHAMM, YES1, YPEL5, ZBTB1, ZBTB10, ZBTB21, ZC3H12A, ZFAND5, ZFP36, ZFP36L2, ZNF10, ZNF331, ZNF394
Column: Table2.xlsx-CD4_T_naive-genes

Genes (206): ABLIM1, ALG13, AMD1, AREG, ARID5A, ARL4A, ARPC5, ARRDC2, ASXL1, ATP6V0E1, BCAS2, BEST1, BTG1, BTG2, C14orf119, CCDC59, CCNH, CCNL1, CD27, CD53, CD55, CD69, CD83, CHD1, CHMP1B, CIRBP, CLK1, CREM, CSRNP1, CXCR4, CYCS, DBF4, DDIT3, DDIT4, DDX3X, DENND2D, DNAJB1, DNAJB9, DUSP1, DUSP10, DUSP2, DUSP8, EIF1, EIF4A3, EIF5, ELF1, ELL2, EOLA1, ESYT2, ETV3, EXOSC6, FAM177A1, FAM53C, FBXO33, FOS, FOSB, FOSL2, FTH1, G3BP2, GABARAPL1, GADD45A, GIMAP1, GIMAP4, GIMAP5, GIMAP7, GPR183, GTF2B, H3-3B, H3C4, HERPUD1, HERPUD2, HNRNPA0, HOOK2, HSPA5, IDI1, IDS, IFRD1, IRF1, IRF2BP2, IRS2, ISCA1, ITPKB, ITPRIP, IVNS1ABP, JMY, JOSD1, JUNB, JUND, KDM2A, KDM6B, KLF16, KLF2, KLF3, KLF9, KPNA2, LAIR1, LDLRAP1, LEPROTL1, LYPD3, MAPK1IP1L, MGAT4A, MIDN, MTFP1, MXI1, MYADM, MYLIP, NAF1, NAMPT, NCK2, NFIL3, NFKBIA, NHERF1, NPIPB4, NR1D2, NR4A1, NR4A2, NR4A3, NSMCE3, NUP58, ODC1, OSER1, P2RY8, PDE4D, PELI1, PER1, PHLDB3, PLK3, PNRC1, PPP1R15A, PPP1R15B, PPP1R18, PRDX3, PRMT9, PSMA5, PTGER4, PYCR2, RASGEF1B, RBBP6, RBM38, REL, RELB, RGS1, RGS2, RNF125, RNF138, RNF139, RRP12, SARAF, SBDS, SC5D, SDCBP, SEC14L2, SELENOK, SETD1B, SF1, SFPQ, SGK1, SIAH2, SIT1, SKIL, SLC2A3, SMAD7, SNX9, SOCS1, SOCS3, SRGN, SRSF2, SRSF7, STAT3, STK17B, SUSD3, TAMALIN, TBC1D10C, TBCC, TENT5C, TIPARP, TIPE2, TMEM204, TNFAIP3, TOB1, TRAF3IP3, TSC22D3, TSPYL1, TSPYL2, TUBA1A, TUBB2A, TUBB4B, UBALD2, UBE2B, UBE2S, USP3, USP36, VPS37B, WHAMM, YES1, YPEL5, ZBTB1, ZBTB10, ZBTB21, ZC3H12A, ZFAND5, ZFP36, ZFP36L2, ZNF10, ZNF331, ZNF394
Column: Table2.xlsx-CD4_T_naive-Symbol

Genes (20): BCAS2, CCNH, CD55, CD69, CREM, CXCR4, DDIT3, DNAJB1, FOSB, GABARAPL1, JUND, NR4A2, ODC1, OSER1, PER1, RBM38, SBDS, YPEL5, ZFP36, ZNF331
Column: Table2.xlsx-CD4_Treg-genes; Table2.xlsx-CD4_Treg-Symbol

Genes (234): ABLIM1, ABRACL, ACTR3, ADAM8, ALG13, AP3M2, AREG, ARID5A, ARL6IP5, ARPC5, ARRDC2, ATP6V0E1, BCAS2, BCLAF1, BEST1, BIRC2, BTG1, BTG2, C14orf119, CALHM2, CASP1, CBR1, CCDC107, CCDC59, CCNH, CCNL1, CCT5, CD53, CD55, CD69, CDC42EP3, CDK2AP2, CEMIP2, CHD1, CHMP1B, CIRBP, CISH, CLIC1, CLK1, COA3, CREM, CRTC3, CSTB, CXCR4, CYBA, CYCS, CYTIP, DAD1, DAXX, DDIT3, DDX3X, DDX5, DNAJB1, DUSP1, DUSP2, DUSP5, DUSP8, EGLN2, EIF1, EIF4A3, EIF5, ELF1, ELL2, EMP3, EOLA1, FAM177A1, FAM53C, FBXO33, FBXW5, FERMT3, FLI1, FOXP1, FTH1, FUS, FUT7, GABARAPL1, GADD45A, GIMAP1, GIMAP4, GIMAP6, GIMAP7, GLRX, GNAS, GSDMD, GTF2B, H3-3B, HAUS3, HIF1A, HNRNPA0, HNRNPF, HOOK2, HSPA1A, ICAM2, ICOS, IDI1, IFITM2, IL32, ILK, IRF2BP2, IRS2, ISCA1, ITPKB, JMY, JUNB, JUND, KDM2A, KDM6B, KLF2, KRTCAP2, LEPROTL1, LMAN2, LOC102724428, LOC128125822, LYPD3, MAPK1IP1L, MCUB, MESD, MGAT1, MGST3, MID1IP1, MIDN, MLEC, MRPL17, MRPL51, MRPS14, MYL12A, NAF1, NAMPT, NCK2, NDUFAF3, NHERF1, NPIPB4, NR4A2, NR4A3, NSMCE3, NUP58, ODC1, ORMDL2, OSER1, P2RY10, PABPC1, PDIA6, PELI1, PER1, PHF23, PHLDB3, PIK3IP1, PIK3R1, PLK3, PMEPA1, PNRC1, PPP1R18, PRDX3, PRF1, PRMT9, PSMA5, RAB10, RAB30, RASGEF1B, RBBP6, RBM38, RBM7, REEP5, REL, RELB, RGS1, RGS14, RGS19, RHOH, RNF125, RNF138, RNF139, RPA2, RRP12, S100A11, SARAF, SASH3, SBDS, SC5D, SDCBP, SDHD, SEC14L2, SELPLG, SF1, SFPQ, SGK1, SIT1, SKIL, SLC2A3, SMAP2, SNAI3, SNN, SOCS1, SOCS3, SOD2, SPN, SRGN, SRSF2, SRSF5, SRSF7, STAT3, STING1, TENT5C, TIPE2, TMBIM1, TMEM243, TMEM35B, TNFSF10, TNFSF12, TRIM69, TRMT112, TSC22D3, TSPYL1, TUBA1A, TUBB, TWF2, UBALD2, UBE2S, UBL5, USP12, USP3, USP36, VAMP2, VAMP8, VPS37B, YPEL5, ZBTB10, ZFAND5, ZFP36L2, ZNF10, ZNF331, ZNF394, ZNF831, ZSWIM6
Column: Table2.xlsx-CD4_TCM-genes

Genes (232): ABLIM1, ABRACL, ACTR3, ADAM8, ALG13, AP3M2, AREG, ARID5A, ARL6IP5, ARPC5, ARRDC2, ATP6V0E1, BCAS2, BCLAF1, BEST1, BIRC2, BTG1, BTG2, C14orf119, CALHM2, CASP1, CBR1, CCDC107, CCDC59, CCNH, CCNL1, CCT5, CD53, CD55, CD69, CDC42EP3, CDK2AP2, CEMIP2, CHD1, CHMP1B, CIRBP, CISH, CLIC1, CLK1, COA3, CREM, CRTC3, CSTB, CXCR4, CYBA, CYCS, CYTIP, DAD1, DAXX, DDIT3, DDX3X, DDX5, DNAJB1, DUSP1, DUSP2, DUSP5, DUSP8, EGLN2, EIF1, EIF4A3, EIF5, ELF1, ELL2, EMP3, EOLA1, FAM177A1, FAM53C, FBXO33, FBXW5, FERMT3, FLI1, FOXP1, FTH1, FUS, FUT7, GABARAPL1, GADD45A, GIMAP1, GIMAP4, GIMAP6, GIMAP7, GLRX, GNAS, GSDMD, GTF2B, H3-3B, HAUS3, HIF1A, HNRNPA0, HNRNPF, HOOK2, HSPA1A, ICAM2, ICOS, IDI1, IFITM2, IL32, ILK, IRF2BP2, IRS2, ISCA1, ITPKB, JMY, JUNB, JUND, KDM2A, KDM6B, KLF2, KRTCAP2, LEPROTL1, LMAN2, LYPD3, MAPK1IP1L, MCUB, MESD, MGAT1, MGST3, MID1IP1, MIDN, MLEC, MRPL17, MRPL51, MRPS14, MYL12A, NAF1, NAMPT, NCK2, NDUFAF3, NHERF1, NPIPB4, NR4A2, NR4A3, NSMCE3, NUP58, ODC1, ORMDL2, OSER1, P2RY10, PABPC1, PDIA6, PELI1, PER1, PHF23, PHLDB3, PIK3IP1, PIK3R1, PLK3, PMEPA1, PNRC1, PPP1R18, PRDX3, PRF1, PRMT9, PSMA5, RAB10, RAB30, RASGEF1B, RBBP6, RBM38, RBM7, REEP5, REL, RELB, RGS1, RGS14, RGS19, RHOH, RNF125, RNF138, RNF139, RPA2, RRP12, S100A11, SARAF, SASH3, SBDS, SC5D, SDCBP, SDHD, SEC14L2, SELPLG, SF1, SFPQ, SGK1, SIT1, SKIL, SLC2A3, SMAP2, SNAI3, SNN, SOCS1, SOCS3, SOD2, SPN, SRGN, SRSF2, SRSF5, SRSF7, STAT3, STING1, TENT5C, TIPE2, TMBIM1, TMEM243, TMEM35B, TNFSF10, TNFSF12, TRIM69, TRMT112, TSC22D3, TSPYL1, TUBA1A, TUBB, TWF2, UBALD2, UBE2S, UBL5, USP12, USP3, USP36, VAMP2, VAMP8, VPS37B, YPEL5, ZBTB10, ZFAND5, ZFP36L2, ZNF10, ZNF331, ZNF394, ZNF831, ZSWIM6
Column: Table2.xlsx-CD4_TCM-Symbol

Genes (125): ABRACL, AREG, ARID5A, ARPC1B, ARPC5, ARRDC2, BANF1, BCAS2, BTG1, BTG2, CALHM2, CASP1, CCR2, CD2, CD40LG, CD53, CD55, CD69, CDC42EP3, CHMP1B, CLIC1, CORO1A, CREM, CSRNP1, CXCR4, DAXX, DDIT3, DDIT4, DENND2D, DNAJB1, DUSP1, DUSP2, DUSP5, DUSP8, EIF1, EIF5, ELF1, ELL2, ETV3, FAM177A1, FBXO33, FERMT3, FOS, FOSB, FOXP1, FTH1, GABARAPL1, GIMAP1, GIMAP4, GIMAP5, GIMAP7, H3-3B, HAUS3, HNRNPA0, HNRNPF, ID1, IDI1, IDS, IRF2BP2, IRS2, ISCA1, JMY, JUNB, JUND, KDM2A, KDM6B, KLF2, LEPROTL1, LOC102724428, LOC128125822, MRPL51, MYADM, MYL12A, NHERF1, NR4A2, NR4A3, ODC1, OSER1, PABPC1, PELI1, PER1, PIK3IP1, PIK3R1, PLK3, PMEPA1, PNRC1, PPP1CA, PPP1R15A, PPP1R18, PSMB10, PSMB9, PTGER4, PVRIG, RAC2, RASGEF1B, RBM38, REL, RGCC, RGS1, RGS14, RNF125, RNF139, S100A11, SARAF, SBDS, SELENOK, SF1, SIT1, SLC2A3, SOD2, SPN, SRSF7, STK17B, TENT5C, TIPE2, TNFAIP3, TSC22D3, TSPYL1, TUBA1A, UBE2S, YPEL5, ZBTB1, ZFP36, ZFP36L2, ZNF331
Column: Table2.xlsx-CD4_TEM-genes

Genes (123): ABRACL, AREG, ARID5A, ARPC1B, ARPC5, ARRDC2, BANF1, BCAS2, BTG1, BTG2, CALHM2, CASP1, CCR2, CD2, CD40LG, CD53, CD55, CD69, CDC42EP3, CHMP1B, CLIC1, CORO1A, CREM, CSRNP1, CXCR4, DAXX, DDIT3, DDIT4, DENND2D, DNAJB1, DUSP1, DUSP2, DUSP5, DUSP8, EIF1, EIF5, ELF1, ELL2, ETV3, FAM177A1, FBXO33, FERMT3, FOS, FOSB, FOXP1, FTH1, GABARAPL1, GIMAP1, GIMAP4, GIMAP5, GIMAP7, H3-3B, HAUS3, HNRNPA0, HNRNPF, ID1, IDI1, IDS, IRF2BP2, IRS2, ISCA1, JMY, JUNB, JUND, KDM2A, KDM6B, KLF2, LEPROTL1, MRPL51, MYADM, MYL12A, NHERF1, NR4A2, NR4A3, ODC1, OSER1, PABPC1, PELI1, PER1, PIK3IP1, PIK3R1, PLK3, PMEPA1, PNRC1, PPP1CA, PPP1R15A, PPP1R18, PSMB10, PSMB9, PTGER4, PVRIG, RAC2, RASGEF1B, RBM38, REL, RGCC, RGS1, RGS14, RNF125, RNF139, S100A11, SARAF, SBDS, SELENOK, SF1, SIT1, SLC2A3, SOD2, SPN, SRSF7, STK17B, TENT5C, TIPE2, TNFAIP3, TSC22D3, TSPYL1, TUBA1A, UBE2S, YPEL5, ZBTB1, ZFP36, ZFP36L2, ZNF331
Column: Table2.xlsx-CD4_TEM-Symbol

Genes (123): ABI3, ACTR3, APOBEC3G, ARPC5, ATG2A, ATP6V0E1, BANF1, BCL2L1, BHLHE40, BTG1, BTG2, CALHM2, CAP1, CCNH, CCT5, CD53, CD69, CDK2AP2, CISD3, CISH, CLIC1, CORO1A, CREM, CSK, CTSC, CX3CR1, CXCR4, DAXX, DBF4, DDIT3, DDIT4, DENND2D, DHRS7, DNAJB1, DOK2, DUSP1, DUSP2, DUSP5, DUSP8, EEIG2, EMP3, ENC1, FOS, FOSL2, FOXO1, FOXP1, FTH1, GIMAP1, GIMAP4, GIMAP5, GIMAP6, GIMAP7, GZMA, H3-3B, HERPUD1, HNRNPF, IMP3, ISCA1, JUND, KLF3, LAIR1, LCK, LEPROTL1, LRRC8C, MAP3K8, METRNL, MRPL51, MYL12A, NFKBIA, NHERF1, NR4A2, NR4A3, OSER1, P2RY8, PER1, PIK3IP1, PIK3R1, PLEK, PLEKHF1, PNRC1, PPP1CA, PPP1R18, PRF1, PSMB10, PSMB9, PTGER2, PTPN6, PVRIG, RAC2, RBM38, RELB, RGS1, RGS19, RGS2, RNF167, RORA, RPA2, RPS6KA1, S100A11, SARAF, SASH3, SBDS, SEPTIN1, SH2D3C, SIT1, SPN, SRSF7, TBC1D10C, TENT5C, TIPARP, TMEM35B, TNFAIP3, TRAF3IP3, TSC22D3, TUBB, UBALD2, UBE2S, UBL5, YPEL5, ZBTB1, ZC3H12A, ZFP36, ZNF331
Column: Table2.xlsx-CD4_T_cytotoxic-genes; Table2.xlsx-CD4_T_cytotoxic-Symbol

Genes (318): ABLIM1, ACTR3, ADORA2A, ALG13, AMD1, APBB1IP, AREG, ARFRP1, ARID5A, ARL4A, ARL4C, ARPC5, ARRDC2, ATF4, ATP1B3, ATP6V0E1, BANF1, BCAS2, BCLAF1, BEST1, BORCS5, BTAF1, BTG1, BTG2, BTG3, BUD31, C14orf119, C16orf54, CALM1, CAP1, CBX4, CCDC184, CCDC59, CCNH, CCNL1, CD27, CD44, CD55, CD69, CDKN1B, CENPC, CFAP20, CHD1, CHMP1B, CIRBP, CLK1, CORO1A, CORO7, CREBRF, CREM, CSK, CSRNP1, CTSW, CXCR4, CYCS, DAXX, DBF4, DCAF7, DCTN4, DDIT3, DDX3X, DENND2D, DNAJA1, DNAJB1, DNAJB9, DUSP1, DUSP10, DUSP2, DUSP5, DUSP8, DYNLT1, EGLN2, EIF1, EIF4A3, EIF5, ELF1, ELL2, EOLA1, EPC1, ETV3, EXOSC6, FAM177A1, FAM53C, FBXO33, FOS, FOSB, FOSL2, FRAT1, FTH1, G3BP2, GABARAPL1, GADD45A, GIMAP1, GIMAP4, GIMAP5, GIMAP6, GIMAP7, GLA, GLRX, GTF2B, H3-3B, H3C4, HAPSTR1, HBP1, HECA, HERPUD1, HERPUD2, HMGB2, HNRNPA0, HNRNPDL, HNRNPL, HOOK2, HSPA5, HSPA9, HSPH1, ID1, IDI1, IDS, IFRD1, IL16, ILK, ING3, INSIG1, IRF1, IRF2BP2, IRS2, ISCA1, ITPKB, ITPRIP, IVNS1ABP, JMJD1C, JMJD6, JMY, JOSD1, JUNB, JUND, KDM2A, KDM6B, KLF16, KLF2, KLF3, KLF9, KPNA2, LAIR1, LAT, LCK, LDLRAP1, LEPROTL1, LMNA, LOC102724428, LOC128125822, LYPD3, MAFF, MAPK1IP1L, MAT2B, MCL1, MED11, MED30, MFSD11, MGAT1, MGAT4A, MID1IP1, MIDN, MRPS18B, MRPS34, MRPS6, MTFP1, MYADM, MYLIP, NAF1, NAMPT, NFIL3, NFKB1, NFKBIA, NHERF1, NPIPB4, NR4A1, NR4A2, NR4A3, NSMCE3, NUAK2, NUP58, NXT1, ODC1, OSER1, P2RY8, PAQR8, PDE4B, PDE4D, PDP1, PELI1, PER1, PHF23, PHLDB3, PLK3, PNPLA8, PNRC1, PPP1R15A, PPP1R15B, PPP1R18, PRDX3, PRF1, PRMT9, PSMA5, PSMB9, PTGER4, PTPN6, PVRIG, PYCR2, RAC2, RALGAPA1, RASGEF1B, RBBP6, RBM3, RBM38, RBM7, RBM8A, REL, RELB, RGCC, RGS1, RGS14, RGS2, RHOH, RNF125, RNF138, RNF139, RNMT, RPA2, RPL23, RPL27A, RPS20, RRP12, SAP18, SARAF, SASH3, SAT1, SBDS, SC5D, SDCBP, SDE2, SDHAF1, SEC14L2, SELENOK, SELPLG, SESN2, SETD1B, SF1, SFPQ, SGK1, SHFL, SIAH2, SIK1, SIT1, SKIL, SLC2A3, SNN, SNX9, SOCS1, SOCS3, SRGN, SRP9, SRSF2, SRSF7, STAT3, STK17B, STMN3, SUSD3, TAMALIN, TBC1D10C, TBCC, TENT5C, TGIF1, TIPARP, TIPE2, TMEM204, TMEM223, TMEM243, TMEM35B, TNFAIP3, TNFRSF1A, TOB1, TP53INP2, TRAF3IP3, TRAPPC1, TSC22D3, TSPAN32, TSPYL1, TSPYL2, TSPYL4, TUBA1A, TUBB2A, TUBB4B, TWF2, UAP1, UBALD2, UBC, UBE2S, USP3, USP36, VPS37B, WDR1, WHAMM, YBX3, YES1, YPEL5, YWHAZ, ZBTB1, ZBTB10, ZBTB21, ZC3H12A, ZDBF2, ZFAND5, ZFP36, ZFP36L2, ZNF331, ZNF394, ZSWIM6
Column: Table2.xlsx-CD8_T_naive-genes

Genes (316): ABLIM1, ACTR3, ADORA2A, ALG13, AMD1, APBB1IP, AREG, ARFRP1, ARID5A, ARL4A, ARL4C, ARPC5, ARRDC2, ATF4, ATP1B3, ATP6V0E1, BANF1, BCAS2, BCLAF1, BEST1, BORCS5, BTAF1, BTG1, BTG2, BTG3, BUD31, C14orf119, C16orf54, CALM1, CAP1, CBX4, CCDC184, CCDC59, CCNH, CCNL1, CD27, CD44, CD55, CD69, CDKN1B, CENPC, CFAP20, CHD1, CHMP1B, CIRBP, CLK1, CORO1A, CORO7, CREBRF, CREM, CSK, CSRNP1, CTSW, CXCR4, CYCS, DAXX, DBF4, DCAF7, DCTN4, DDIT3, DDX3X, DENND2D, DNAJA1, DNAJB1, DNAJB9, DUSP1, DUSP10, DUSP2, DUSP5, DUSP8, DYNLT1, EGLN2, EIF1, EIF4A3, EIF5, ELF1, ELL2, EOLA1, EPC1, ETV3, EXOSC6, FAM177A1, FAM53C, FBXO33, FOS, FOSB, FOSL2, FRAT1, FTH1, G3BP2, GABARAPL1, GADD45A, GIMAP1, GIMAP4, GIMAP5, GIMAP6, GIMAP7, GLA, GLRX, GTF2B, H3-3B, H3C4, HAPSTR1, HBP1, HECA, HERPUD1, HERPUD2, HMGB2, HNRNPA0, HNRNPDL, HNRNPL, HOOK2, HSPA5, HSPA9, HSPH1, ID1, IDI1, IDS, IFRD1, IL16, ILK, ING3, INSIG1, IRF1, IRF2BP2, IRS2, ISCA1, ITPKB, ITPRIP, IVNS1ABP, JMJD1C, JMJD6, JMY, JOSD1, JUNB, JUND, KDM2A, KDM6B, KLF16, KLF2, KLF3, KLF9, KPNA2, LAIR1, LAT, LCK, LDLRAP1, LEPROTL1, LMNA, LYPD3, MAFF, MAPK1IP1L, MAT2B, MCL1, MED11, MED30, MFSD11, MGAT1, MGAT4A, MID1IP1, MIDN, MRPS18B, MRPS34, MRPS6, MTFP1, MYADM, MYLIP, NAF1, NAMPT, NFIL3, NFKB1, NFKBIA, NHERF1, NPIPB4, NR4A1, NR4A2, NR4A3, NSMCE3, NUAK2, NUP58, NXT1, ODC1, OSER1, P2RY8, PAQR8, PDE4B, PDE4D, PDP1, PELI1, PER1, PHF23, PHLDB3, PLK3, PNPLA8, PNRC1, PPP1R15A, PPP1R15B, PPP1R18, PRDX3, PRF1, PRMT9, PSMA5, PSMB9, PTGER4, PTPN6, PVRIG, PYCR2, RAC2, RALGAPA1, RASGEF1B, RBBP6, RBM3, RBM38, RBM7, RBM8A, REL, RELB, RGCC, RGS1, RGS14, RGS2, RHOH, RNF125, RNF138, RNF139, RNMT, RPA2, RPL23, RPL27A, RPS20, RRP12, SAP18, SARAF, SASH3, SAT1, SBDS, SC5D, SDCBP, SDE2, SDHAF1, SEC14L2, SELENOK, SELPLG, SESN2, SETD1B, SF1, SFPQ, SGK1, SHFL, SIAH2, SIK1, SIT1, SKIL, SLC2A3, SNN, SNX9, SOCS1, SOCS3, SRGN, SRP9, SRSF2, SRSF7, STAT3, STK17B, STMN3, SUSD3, TAMALIN, TBC1D10C, TBCC, TENT5C, TGIF1, TIPARP, TIPE2, TMEM204, TMEM223, TMEM243, TMEM35B, TNFAIP3, TNFRSF1A, TOB1, TP53INP2, TRAF3IP3, TRAPPC1, TSC22D3, TSPAN32, TSPYL1, TSPYL2, TSPYL4, TUBA1A, TUBB2A, TUBB4B, TWF2, UAP1, UBALD2, UBC, UBE2S, USP3, USP36, VPS37B, WDR1, WHAMM, YBX3, YES1, YPEL5, YWHAZ, ZBTB1, ZBTB10, ZBTB21, ZC3H12A, ZDBF2, ZFAND5, ZFP36, ZFP36L2, ZNF331, ZNF394, ZSWIM6
Column: Table2.xlsx-CD8_T_naive-Symbol

Genes (124): ACTR3, AREG, ARPC5, BCAS2, BTG1, BTG2, BTG3, C14orf119, CCDC59, CCNH, CCNL1, CD69, CDK2AP2, CIRBP, CLIC1, COA3, CORO1A, CREM, CSRNP1, CXCR4, DAXX, DBF4, DDIT4, DENND2D, DNAJB1, DNAJB6, DUSP1, DUSP2, DUSP5, DUSP8, EIF1, EIF5, ELL2, EZR, FAM177A1, FBXO33, FOS, FTH1, GADD45A, GIMAP1, GIMAP4, GIMAP5, GIMAP6, GIMAP7, GTF2B, H3-3B, HERPUD1, HNRNPF, IDI1, IDS, IFRD1, IL16, IRF2, IRF2BP2, ISCA1, JMJD6, JUND, KDM6B, KLF2, LEPROTL1, LMNA, LOC128125822, MAPK1IP1L, MAT2B, MTFP1, MYADM, MYL12A, NFKB1, NFKBIA, NHERF1, NOCT, NR4A2, NR4A3, ODC1, OSER1, PDE4B, PELI1, PER1, PIK3R1, PIM3, PLK3, PNRC1, PPP1R15A, PPP1R18, PRF1, PTPN6, PVRIG, RBM38, REL, RELB, RGCC, RGS1, RNF125, RPA2, SARAF, SBDS, SELENOK, SFPQ, SKIL, SLC7A5, SPN, SRGN, SRSF2, SRSF7, STK17B, TENT5C, TIPARP, TNFAIP3, TP53INP2, TSC22D3, TUBA4A, TUBB, TUBB2A, TUBB4B, UBALD2, UBE2S, VPS72, YPEL5, ZBTB1, ZC3H12A, ZFAND5, ZFP36, ZFP36L2, ZNF331
Column: Table2.xlsx-CD8_T_memory-genes

Genes (123): ACTR3, AREG, ARPC5, BCAS2, BTG1, BTG2, BTG3, C14orf119, CCDC59, CCNH, CCNL1, CD69, CDK2AP2, CIRBP, CLIC1, COA3, CORO1A, CREM, CSRNP1, CXCR4, DAXX, DBF4, DDIT4, DENND2D, DNAJB1, DNAJB6, DUSP1, DUSP2, DUSP5, DUSP8, EIF1, EIF5, ELL2, EZR, FAM177A1, FBXO33, FOS, FTH1, GADD45A, GIMAP1, GIMAP4, GIMAP5, GIMAP6, GIMAP7, GTF2B, H3-3B, HERPUD1, HNRNPF, IDI1, IDS, IFRD1, IL16, IRF2, IRF2BP2, ISCA1, JMJD6, JUND, KDM6B, KLF2, LEPROTL1, LMNA, MAPK1IP1L, MAT2B, MTFP1, MYADM, MYL12A, NFKB1, NFKBIA, NHERF1, NOCT, NR4A2, NR4A3, ODC1, OSER1, PDE4B, PELI1, PER1, PIK3R1, PIM3, PLK3, PNRC1, PPP1R15A, PPP1R18, PRF1, PTPN6, PVRIG, RBM38, REL, RELB, RGCC, RGS1, RNF125, RPA2, SARAF, SBDS, SELENOK, SFPQ, SKIL, SLC7A5, SPN, SRGN, SRSF2, SRSF7, STK17B, TENT5C, TIPARP, TNFAIP3, TP53INP2, TSC22D3, TUBA4A, TUBB, TUBB2A, TUBB4B, UBALD2, UBE2S, VPS72, YPEL5, ZBTB1, ZC3H12A, ZFAND5, ZFP36, ZFP36L2, ZNF331
Column: Table2.xlsx-CD8_T_memory-Symbol

Genes (42): BTG1, CBX4, CSRNP1, CX3CR1, CXCR4, DDIT3, DDIT4, DNAJB1, DUSP1, DUSP2, DUSP8, EIF1, ENC1, FTH1, GIMAP4, GIMAP5, GIMAP6, GIMAP7, H3-3B, JUND, METRNL, NR4A2, NR4A3, OSER1, PER1, PNRC1, PPP1R18, RBM38, RGS1, S100A11, SARAF, SBDS, SELENOK, SRSF7, TENT5C, TMEM35B, TNFAIP3, TSC22D3, UBALD2, YPEL5, ZFP36, ZNF331
Column: Table2.xlsx-CD8_T_cytotoxic-genes; Table2.xlsx-CD8_T_cytotoxic-Symbol

Paper: PMC12644095
